Paper: PMC8507390
Gene lists read by software from the paper's tables and supplementary files (Rummagene). Names were converted to human gene symbols, whatever the organism studied; row order is not kept.

Column: 13045_2021_1175_MOESM2_ESM.xls-Supplementary_Table_S5-Unnamed_1
Caption: a standard reference with serial dilutions of PLC/PRF/5 cells into A549 cells (Additional file **2**)  Additional file 2. Table S1.Theoretical and estimated dilution ratio of cancer cells. Table S2. Detected mutations in standard curve. Table S3. Clinicopathological characteristics. Table S4. Summary of whole-exome sequencing and traced mutations. Table S5. Personalized somatic mutations in tumor tissue and paired PLF. Table S6. Raw data on the cancer cell fraction and clinical risk factors for the prediction of PD. Table S7. Recurrence-free survival analysis by clinicopathological variables and MRD analysis
Genes (1293): AADAC, AARS1, ABCA2, ABCA6, ABCB1, ABCB9, ABCC11, ABCF2, ABCG1, ABHD2, ABL1, ABLIM2, ABTB2, ACAD9, ACP6, ACSBG1, ACSM2A, ACSM4, ACTN1, ACVR1B, ACVR2A, ACVR2B, ADAM11, ADAMTS1, ADAMTS18, ADAMTS2, ADAMTS3, ADAMTS6, ADCY5, ADCY9, ADGRB1, ADGRB2, ADGRB3, ADGRE1, ADGRE2, ADGRE3, ADGRF4, ADGRG2, ADGRG4, ADGRG6, ADGRL3, ADIPOQ, ADISSP, AGAP3, AGBL1, AHCTF1, AHDC1, AHNAK2, AKAP13, AKAP6, AKT1, ALDH1L1, ALDH8A1, ALG13, ALG3, ALK, ALOX12B, ALPG, ALPK2, AMH, ANAPC5, ANGPT1, ANKRD30A, ANKRD30B, ANXA10, AP1G2, AP2B1, AP3D1, AP4E1, APBA2, APC, APCDD1, APOH, AQP11, AQP2, AR, ARAF, AREL1, ARFGEF3, ARHGAP22, ARHGEF15, ARHGEF25, ARHGEF40, ARID1A, ARID1B, ARID5B, ARL10, ARL11, ARL13B, ARMC9, ARMCX2, ART5, ASAP2, ASTN1, ASTN2, ASXL1, ASXL3, ATG4B, ATM, ATP13A2, ATP1A1, ATP5MC3, ATP8B1, ATRX, ATXN2L, AURKA, AWAT1, AXIN1, AXIN2, AXL, B4GALNT1, B9D1, BACH1, BACH2, BAHCC1, BAIAP2, BAZ2A, BCAM, BCL11B, BCORL1, BIN2, BIVM-ERCC5, BLTP1, BMP6, BMP7, BMPR2, BMX, BNC1, BPTF, BRCA1, BRCA2, BRWD3, C10orf71, C10orf90, C18orf54, C1QTNF9, C1RL, C22orf42, C2orf15, C2orf66, C2orf78, C3AR1, C8orf34, CA5B, CABIN1, CABP4, CACNA1B, CACNA1E, CACNA1H, CACNB3, CACNG5, CACNG8, CAD, CALR, CAPN12, CAPN6, CARD11, CASR, CBLB, CCAR2, CCDC172, CCNA1, CCND2, CCNL1, CCNQ, CD1A, CD274, CD300LB, CD79A, CD8A, CDC25C, CDC42EP3, CDC5L, CDC73, CDCA7L, CDH1, CDH16, CDH20, CDH23, CDH7, CDH8, CDH9, CDHR3, CDK12, CDK4, CDK5R1, CDKN1B, CDKN2A, CDON, CDX2, CELF2, CELSR1, CEP162, CEP164, CERK, CERT1, CFAP36, CFAP57, CFHR3, CFLAR, CHAF1A, CHD4, CHD5, CHD7, CHD9, CHEK2, CHL1, CHRNG, CHST11, CHUK, CIC, CILP, CKAP4, CKAP5, CLCN3, CLDN17, CLDND1, CLIP2, CLIP3, CMTR2, CNKSR2, CNNM4, CNTNAP5, COG8, COL4A5, COL4A6, COL5A2, COL6A3, COL6A5, COL6A6, COL7A1, COL9A2, COLEC10, CORIN, CORO1C, CPA3, CPAMD8, CPED1, CPNE9, CPS1, CPXM1, CREBBP, CREG2, CRTAC1, CRTC3, CRYBG3, CSF1R, CSH1, CSMD1, CSMD2, CTC1, CTLA4, CTNNA1, CTNNB1, CTNND2, CUBN, CUL4A, CYLC1, CYLD, CYP17A1, CYREN, DACH2, DACT1, DAOA, DAXX, DCC, DCHS1, DCHS2, DCLK1, DCLK3, DCSTAMP, DCTN1, DCUN1D3, DCXR, DDIT4, DDR2, DDX55, DEF8, DEGS1, DENND2A, DENND3, DENND4B, DENND4C, DENND5A, DERA, DEUP1, DGKZ, DIAPH2, DIAPH3, DICER1, DIP2C, DIS3, DIS3L, DKK4, DLEC1, DMBT1, DMD, DMPK, DMRT2, DMTF1, DMXL1, DMXL2, DNAH11, DNAH14, DNAH2, DNAH3, DNAH5, DNAH6, DNAH9, DNAI4, DNAJC13, DNAJC16, DNMT1, DNMT3A, DOCK2, DOCK7, DOP1B, DPY19L2, DUSP16, DYNC1I1, DYNC2H1, DYNLT5, DYRK1B, DYSF, EAF2, EBF1, ECE2, ECT2L, EDA, EDA2R, EDNRB, EDRF1, EFR3A, EGFR, EGR2, EHHADH, EIF2A, EIF2AK2, EIF6, ELAPOR2, ELF3, ELMO1, ELOA2, ELOVL2, EMID1, EML4, ENTPD7, EP300, EPHA2, EPHA3, EPHA5, EPHB1, EPHB2, EPHB6, EPPK1, EPS8, ERBB2, ERBB3, ERBB4, ERCC2, ERICH3, ERICH5, ESCO1, ESR1, ETV1, EXD3, EXOSC2, EXT1, EYA1, EYA2, EYA4, EYS, EZH2, F8, FAH, FAM133A, FAM135A, FAM186B, FAM47B, FAM47E-STBD1, FANCA, FANCB, FANCG, FAP, FASN, FAT2, FAT3, FBXL15, FBXO10, FBXO15, FBXO45, FBXW12, FBXW7, FCAMR, FCHO1, FCRL1, FERRY3, FEV, FGF10, FGF23, FGF6, FGF7, FGG, FHIP2B, FHOD1, FIRRM, FLCN, FLG, FLNC, FLOT2, FLT4, FMN2, FMNL1, FMNL3, FOXA2, FOXI1, FOXL2, FREM3, FRMD4A, FRMD8, FRMPD4, FRY, FSCN2, FSHR, FSIP1, FSIP2, FTCD, FURIN, FYRD1, GAB1, GABRA5, GABRQ, GAD1, GADD45G, GALK2, GALNT16, GALNT3, GAPVD1, GASK1B, GATA3, GBA1, GBF1, GDF10, GFPT1, GFPT2, GIMAP8, GJA9, GJC1, GLB1L2, GLI3, GMDS, GNA11, GNA12, GNA14, GNAO1, GNAS, GNB3, GNPAT, GOLGB1, GOLPH3, GPC3, GPR142, GPR149, GPR37, GPR50, GPR83, GREB1, GREB1L, GRIA3, GRID2IP, GRIK1, GRIK4, GRIN2A, GRIN2B, GRIN2D, GRM2, GRM3, GSDMC, GSPT2, GYPB, H1-7, H2BC5, H4C9, HAPLN4, HCAR2, HCK, HDAC2, HDAC4, HDAC6, HDAC8, HDGFL2, HDX, HECTD4, HEPH, HGF, HHAT, HIF1A, HIPK1, HJV, HMCN1, HNF1A, HNRNPA0, HNRNPL, HOXA3, HPGDS, HRAS, HSD17B10, HSP90AA1, HTR2C, HTR3C, HTT, HUS1B, HUWE1, ICE1, IDE, IFNAR1, IFNGR2, IFNL2, IFT172, IGF1, IGF1R, IGF2, IGF2R, IGFBP1, IGFBP5, IGSF1, IKZF1, IKZF3, IL17RC, IL1RAP, IL1RAPL2, IL6R, IL7R, ILF2, ING4, INHBA, INSL4, INSL6, INSYN2B, INTS1, INTS3, IQCH, IRF2BP2, IRF4, IRF7, IRS2, IRS4, ITGA7, ITGB2, ITIH6, ITK, ITM2C, ITPKB, ITPR1, ITPR2, ITSN1, JAK2, JAK3, JCAD, JMY, KALRN, KAT6B, KCNA1, KCNG1, KCNH1, KCNH7, KCNJ3, KCNJ4, KCNK17, KCNMA1, KCNQ2, KCNS2, KCTD10, KCTD14, KDF1, KDM1A, KDM4A, KDM4D, KDM5C, KDM5D, KDM6A, KDM8, KDR, KHNYN, KIAA0319, KIAA0825, KIAA1210, KIF16B, KIF17, KIF18B, KIF1B, KIF21B, KIF2B, KIF4B, KIF5A, KIFAP3, KIT, KLHL34, KLHL38, KLHL4, KMT2A, KMT2B, KMT2C, KMT2D, KMT5C, KNDC1, KPNA1, KPRP, KRAS, KRT25, KRT31, KRTAP10-11, KRTAP24-1, KSR1, LAMA1, LAMA2, LAMC3, LARGE1, LARP4B, LCOR, LCT, LEKR1, LETM1, LGI3, LGR4, LGR6, LILRB1, LIMA1, LIMK2, LINS1, LIPN, LMLN, LOX, LPA, LPAR4, LPIN2, LPL, LRBA, LRFN2, LRFN5, LRP10, LRP1B, LRRC42, LRRC55, LRRC59, LRRTM4, LRTM1, LSP1, LURAP1, MAB21L1, MACF1, MAGEA3, MAGEA4, MAGEB10, MAGEB2, MAGEB4, MAGEC3, MAGEE1, MAGEE2, MAGEH1, MAGI2, MAML1, MAN1A2, MANEAL, MAOA, MAOB, MAP2, MAP2K4, MAP3K1, MAP3K13, MAP4K2, MAPK3, MAPK8, MAPK8IP3, MARK1, MASP2, MBD5, MCHR1, MCM9, MCMDC2, MCTP2, MDGA1, MDGA2, MDM2, MECOM, MED12L, MEGF8, MELTF, METTL5, MFAP3, MFSD12, MIA2, MICAL3, MICALL1, MIGA2, MITF, MKI67, MLANA, MLH1, MOCOS, MOGS, MORC4, MORF4L2, MOSPD2, MPL, MPZL2, MRGPRX3, MROH5, MRPL40, MRPL58, MSH3, MSH4, MSH6, MSLN, MST1R, MTMR1, MTMR4, MTREX, MTUS2, MUC19, MUC2, MUC3A, MUC6, MXRA5, MYBPC2, MYF6, MYH2, MYL11, MYLK2, MYNN, MYO15A, MYO16, MYO1A, MYO1C, MYT1L, NAA35, NAGLU, NALCN, NAP1L3, NAV3, NBEA, NCAM2, NCOA3, NCOR1, NEFM, NEK11, NETO2, NEUROD2, NF1, NFATC4, NFE2L2, NFKBIZ, NHSL1, NIPBL, NIT2, NKAIN2, NKIRAS1, NKX2-1, NKX3-1, NLGN4X, NLRP9, NME8, NOBOX, NOS1, NOS3, NOSIP, NOTCH1, NOTCH2, NOTCH3, NPAS3, NPSR1, NPY1R, NR5A2, NRK, NRXN3, NSD1, NT5DC3, NTM, NTRK2, NTRK3, NUDT10, NUP188, NUP205, OBSCN, OBSL1, ODF2L, OMG, OPRPN, OR10G7, OR11G2, OR13C4, OR13G1, OR14I1, OR1B1, OR1S1, OR1S2, OR2A14, OR2A25, OR2M2, OR4A16, OR4C15, OR4D2, OR4X1, OR51B5, OR52E6, OR52K2, OR52R1, OR5B21, OR5K4, OR5T3, OR6B2, OR8A1, OR8K3, OSBPL2, OTX1, P2RY2, PAF1, PAH, PAK2, PAK3, PAK5, PALB2, PALM2AKAP2, PALS1, PAN2, PAPPA2, PARP9, PAX5, PCDH12, PCDH7, PCDHA1, PCDHA8, PCDHAC2, PCDHB3, PCDHGA2, PCDHGA5, PCDHGA6, PCDHGA9, PCED1A, PCED1B, PCLO, PCNX1, PCOLCE, PCSK5, PCYT1B, PDC, PDCD11, PDE1C, PDE2A, PDE8A, PDGFRB, PDHA2, PDK1, PDLIM3, PDP2, PDZRN4, PEA15, PEG3, PFKM, PFN3, PGAP6, PGLYRP1, PGR, PHF20L1, PHF3, PHOX2B, PI4KA, PI4KB, PIDD1, PIK3C2G, PIK3CA, PIK3CB, PIK3CG, PIK3R1, PIWIL4, PKLR, PLD4, PLEC, PLEKHF1, PLEKHG2, PLEKHG4, PLEKHM2, PLK1, PLXNB2, PMS1, PNMA3, PNPLA7, POGLUT3, POLE, POLR1B, PON3, POSTN, POT1, POU5F2, POU6F2, PPAN-P2RY11, PPFIA2, PPP1R12C, PPP1R9A, PPP2R1A, PRAM1, PRCC, PRDM1, PRICKLE3, PRKAA1, PRKCA, PRKCB, PRKCG, PRKD2, PRKDC, PROKR1, PRPS1L1, PRR12, PRR14L, PRR29, PRR9, PRRC2A, PRSS55, PRTFDC1, PSMA8, PSMC5, PSMD1, PSMD2, PSMG2, PTCHD4, PTCRA, PTEN, PTK2B, PTMS, PTPN11, PTPN5, PTPRC, PTPRD, PTPRQ, PTPRS, PVR, PWWP3B, PXDNL, PYGL, RABGAP1L, RAD50, RAI1, RAPGEF3, RARS2, RASAL2, RBFOX1, RC3H2, RCAN3, RCN1, RECQL4, RELN, RET, REV3L, RGS22, RHBDL1, RHBDL3, RHOA, RHPN1, RICTOR, RIMS2, RITA1, RLBP1, RNASE4, RNASEH1, RNASEL, RNF141, RNF213, RNF43, ROBO1, ROS1, RPS6KA2, RPTOR, RREB1, RTL3, RTL9, RTN4, RUNX1T1, RUNX2, RUSC2, RXFP3, RYR2, SALL1, SALL3, SAMD9L, SAP130, SAP18, SARDH, SASH1, SAXO2, SBDS, SCAF8, SCN10A, SCN7A, SCN9A, SCRT2, SCUBE3, SDK1, SEC13, SEC16B, SEL1L, SEMA5A, SEMA6A, SEMA6C, SERINC2, SERPINA7, SERPINC1, SETBP1, SF1, SF3B1, SFMBT2, SFRP4, SGO2, SH2B3, SH3RF1, SH3TC1, SHANK3, SHCBP1L, SHFL, SHOX, SHPRH, SHROOM2, SI, SIGLEC10, SIGLEC9, SIPA1L2, SLC11A2, SLC22A25, SLC24A3, SLC25A25, SLC25A3, SLC25A37, SLC29A3, SLC2A10, SLC2A11, SLC2A13, SLC30A3, SLC36A2, SLC38A1, SLC38A6, SLC4A10, SLC4A4, SLC4A8, SLC61A1, SLC6A11, SLCO3A1, SLCO4C1, SLFN11, SMAD2, SMAD4, SMAP2, SMARCA2, SMARCA4, SMARCD1, SMC1A, SMC3, SMCHD1, SMO, SNED1, SNTG2, SNX13, SNX16, SNX33, SOX1, SOX10, SOX17, SOX2, SOX9, SP3, SP4, SPAG17, SPANXC, SPANXN3, SPATA2, SPATA31D1, SPATA31G1, SPATA31H1, SPEF2, SPEM1, SPEN, SPHKAP, SPICE1, SPIN3, SPINK2, SPMAP2, SPPL3, SPSB4, SPTLC2, SRC, SRGAP1, SRRM2, SS18, ST3GAL4, ST6GALNAC5, ST8SIA4, STARD8, STARD9, STK11, STRADA, SULF1, SULT6B1, SUZ12, SYDE1, SYK, SYN3, SYNE1, SYT1, SYT6, TACC2, TACC3, TADA3, TAF1, TAF3, TAFA1, TAPBPL, TARS2, TBCE, TBL1X, TBL1XR1, TBL2, TBX19, TBX3, TBXT, TCF12, TCF20, TCF7L1, TCOF1, TCP11L2, TDO2, TECPR2, TEK, TENM1, TENM3, TENT5C, TESMIN, TET1, TET2, TEX11, TFRC, TG, THBS1, THEMIS, THSD1, THSD7A, THSD7B, THUMPD1, TIGD6, TIPARP, TLL2, TLR4, TMEM132B, TMEM132C, TMEM132D, TMEM132E, TMEM151B, TMEM186, TMEM26, TMEM63C, TMOD4, TMPRSS11F, TMPRSS15, TMPRSS2, TMPRSS6, TNFAIP6, TNFSF14, TNRC6B, TNS3, TOPAZ1, TP53, TP63, TRAPPC9, TRIB3, TRIM36, TRIM37, TRMT9B, TRPM2, TRPM3, TRPM4, TRPV6, TRUB1, TSC22D1, TSHZ2, TSHZ3, TSPOAP1, TSPYL2, TSSK1B, TSSK2, TTC39A, TTF2, TTK, TTLL1, TTN, TUBA4A, TYR, U2SURP, UBE2R2, UBN1, UBQLN1, UBQLNL, UBR1, UBR4, UGGT1, UGT1A6, UGT2B11, ULK2, USB1, USF3, USH2A, USP14, USP20, USP33, USP34, USP42, USP47, USP53, USP6, USP9X, VANGL2, VCAN, VCF2, VEGFB, VEGFC, VEPH1, VPS13B, VPS16, VWA5B2, VWC2, WASF3, WDR6, WDR70, WFS1, WHRN, WIPF2, WNK2, WNT11, WRN, WT1, WWOX, XDH, XPC, ZAN, ZBTB37, ZBTB41, ZC2HC1B, ZC3H18, ZCCHC12, ZDHHC1, ZDHHC5, ZEB2, ZFHX3, ZIC1, ZIC3, ZMIZ2, ZMYM4, ZNF12, ZNF19, ZNF212, ZNF221, ZNF280A, ZNF281, ZNF304, ZNF317, ZNF324B, ZNF343, ZNF347, ZNF395, ZNF423, ZNF438, ZNF462, ZNF469, ZNF486, ZNF493, ZNF521, ZNF528, ZNF530, ZNF536, ZNF541, ZNF569, ZNF572, ZNF577, ZNF624, ZNF646, ZNF804B, ZNF808, ZNF836, ZNF891, ZNHIT6, ZRANB3, ZRSR2, ZSCAN2, ZSCAN29, ZSCAN4, ZSWIM3, ZSWIM8
